Gene lists read by software from the paper's tables and supplementary files (Rummagene). Names were converted to human gene symbols, whatever the organism studied; row order is not kept.

Genes (494): ABCC5 ABCE1 ABLIM1 ACAD11 ACBD6 ACO1 ACOT11 ACOX1 ADHFE1 AGAP4 AGMAT AKR1B1 ALAS2 ALDH5A1 ALPL ANKH ANKMY1 ANPEP APBA2 APBB1 APEX1 ARHGEF9 ARL3 ASPG ASXL1 ATP6V0E2 ATP8B2 ATXN1 B4GAT1 BCAS4 BCKDHB BCL2 BCL2L1 BDH1 BIN1 BLK BRI3BP BRICD5 BSG C12orf57 C20orf203 C3orf22 CA4 CACNA2D3 CALCR CAMK1D CAPS CARMIL2 CASP9 CBX7 CCDC136 CCDC172 CCDC63 CCKAR CCNB2 CCNE1 CCR7 CCSER2 CD1C CD22 CD27 CD276 CD28 CD3D CD3E CD3G CD40LG CD52 CD7 CD72 CD79A CD79B CD8A CD96 CDC14A CDC34 CDC7 CDCA7L CDR2 CENPM CFAP45 CLYBL CMTM2 CNNM3 CNTNAP2 CNTNAP3 COL6A2 CREB3L4 CRIP2 CRYGS CTLA4 CUZD1 CXCR3 CXCR5 CXXC5 CYBRD1 CYFIP2 CYP27A1 D2HGDH DBNDD1 DCAF12 DCUN1D4 DGAT2 DGKA DHRS3 DMRTC1 DMTN DNAJC30 DOCK6 DPEP3 DPP4 DSG3 DTX3 DYRK2 EEF1A1 EEF1AKMT3 EEF1G EEF2K EEIG1 EIF3L EIF4B ELAPOR1 ELP1 ENKD1 ENO2 ENO3 EPB42 EPN2 EPPIN ERP27 ESPN ESYT1 FAM216A FAM241B FBL FBXL16 FBXO32 FBXO7 FBXW9 FCER1A FCER2 FCGBP FCMR FCRL2 FECH FGFBP2 FHIT FKBP8 FOXO1 GABRB2 GAL3ST4 GAMT GATA3 GCDH GCNT3 GLIS3 GLS GNG7 GNMT GOLGA8A GPATCH11 GPR146 GPR150 GPR183 GPRIN3 GRAMD1C GSPT1 GSTM2 GTF2IRD2 GYPC GZMA GZMK GZMM H2AZ2 HAGH HAGHL HBG1 HBG2 HEATR9 HEY1 HLA-DOB HOOK1 HSD17B8 HSF2 IDH3G IFNA5 IKBIP IL16 IL32 IL5RA IMMP1L ISYNA1 ITLN1 ITM2A JAKMIP1 KBTBD11 KCNN4 KIAA0753 KISS1R KLC3 KLF1 KLHL3 KLRB1 KLRG1 KLRK1 KRT1 KRT18 KRT23 KRT72 KRTAP11-1 LANCL1 LARGE2 LAT LCK LDHAL6A LDHB LDOC1 LEF1 LIME1 LIPE LRFN3 LRPPRC LRRN3 LTBP3 LY9 LYRM4 MACF1 MAGED1 MAL MAP4K1 MAPRE3 MATK MCM4 MEGF6 MICAL2 MIMS2 MMAB MME MOB3B MORC4 MRC2 MS4A1 MXD4 MYL5 NAT16 NAV1 NBL1 NCALD NCAPH2 NCR3 NDUFAF2 NECAB2 NELL2 NLRP1 NME4 NMT2 NOP53 NR3C2 NSMF NT5DC1 NT5DC2 NT5E OBSCN OCIAD2 ODAD4 OLFM1 OLIG1 OLIG2 OR2W3 OR5T2 ORC2 ORM1 OSBP2 OSBPL10 OVGP1 OXNAD1 PABPC1 PABPC3 PABPC4 PACSIN1 PASK PATJ PBX4 PCDH1 PCMTD2 PDE7A PEBP1 PGBDF PHOSPHO1 PI3 PID1 PIK3IP1 PITHD1 PITPNC1 PKIG PLCH2 PLEC PLEKHB1 PMEPA1 PNPLA7 POLL POLR1E POLR3B PPARG PPIE PPIL2 PPP1R12B PPP2R2B PPP2R3B PRDM12 PRKACB PRKDC PRSS33 PRXL2B PSMA1 PTGDR PTGDR2 PTP4A3 PTTG1 PYROXD2 RAB11FIP4 RAB22A RAP1GAP RAPGEF6 RAPSN RBM3 RDH13 RFLNB RNF10 RNF141 RORA RPGRIP1 RPL10 RPL10A RPL11 RPL13 RPL13A RPL15 RPL17 RPL18 RPL22 RPL23 RPL23A RPL26 RPL27 RPL27A RPL3 RPL30 RPL31 RPL36A RPL36AL RPL4 RPL5 RPL6 RPL7 RPL7A RPLP0 RPLP2 RPS13 RPS16 RPS17 RPS18 RPS2 RPS20 RPS21 RPS23 RPS25 RPS27 RPS27A RPS29 RPS3 RPS3A RPS4X RPS5 RPS6 RPS6KA5 RPS7 RPS8 RPSA RTN1 RTP5 RUNDC3A S1PR1 SARDH SELENBP1 SEPTIN1 SEPTIN6 SESN3 SFRP2 SFXN1 SGK1 SH2D1A SH2D3A SHISAL2A SIM2 SIRPG SIT1 SKAP1 SLC25A39 SLC25A6 SLC2A5 SLC38A1 SLC39A10 SLC43A1 SLC46A2 SLC4A1 SLC4A7 SLC6A8 SLC7A6 SMC1A SNCA SNED1 SNRPD3 SNRPN SNURF SPNS3 SPOCK2 SPRED1 SPTB SSBP3 ST6GALNAC4 STK38L STMN3 STRADB STXBP5 SUSD4 SYNGR1 TARDBP TAS2R8 TBC1D17 TC2N TCEA2 TCF3 TCF7 TCTN1 TEF TESPA1 TGM2 TGM3 TLE2 TMEM204 TMEM45B TMEM86B TMEM8B TNFRSF25 TNFSF18 TNS1 TOMM7 TOP2B TOX2 TPSAB1 TRABD2A TRABD2B TRAF1 TRAF5 TRAPPC6A TRIM73 TSNARE1 TSPAN5 TTC13 TTC3 TUBGCP6 TXNDC12 UBASH3A UBE2G2 UBR3 UGT2A1 UPP1 USP13 VAMP1 VENTX VIPR1 VNN2 VPREB3 VPS51 VWCE WDR54 WDR86 XCL1 XCL2 YPEL1 ZAP70 ZCCHC7 ZFTRAF1 ZMYND10 ZNF302 ZNF395 ZNF398 ZNF473 ZNF529 ZNF683 ZNF7 ZNF827 ZNF831
Column: Table_1.xlsx-S3-DEGs-Unnamed_8

Genes (924): AAMDC ABCA1 ABCA12 ABCA13 ABCC3 ABCD1 ABHD2 ABLIM3 ABTB2 ACMSD ACOX2 ACP2 ACSL1 ACTA1 ACTA2 ACVR1B ACVRL1 ADAMTSL4 ADAP2 ADCY3 ADCY4 ADCY9 ADGRV1 ADM ADPRS AEN AFF1 AGPAT3 AGTRAP AIG1 AIM2 AK4 AKAP7 AKIP1 AKIRIN2 AMBRA1 ANKDD1A ANKFY1 ANKRD22 ANKRD33 ANXA3 ANXA4 AOPEP AOX1 AP1M2 AP5B1 APOBEC3B APOBEC3F APOBEC3H APOBR APOL1 APOL2 APOL3 AREG ARF6 ARHGAP18 ARHGAP27 ARIH1 ARK2N ARL8A ARMCX3 ARSB ASGR2 ASPHD2 ASPRV1 ATF5 ATL3 ATOX1 ATXN3 AXL AZI2 B4GALT4 BAK1 BAMBI BATF2 BATF3 BCAP29 BCL2A1 BCL2L13 BEX1 BLTP1 BMPR1B BMPR2 BPIFA3 BRI3 BROX BST2 BTBD3 C11orf71 C17orf67 C1QA C1QB C1QC C1orf162 C1orf74 C2 C3AR1 C3orf38 C4orf33 C5 CA12 CACNA1A CALML4 CAPG CARD16 CARD6 CASP4 CASP5 CASP7 CBR1 CCDC137 CCDC71L CCDC97 CCL1 CCL19 CCL2 CCL3 CCL3L1 CCL8 CCNA1 CCR1 CCRL2 CD164 CD274 CD300A CD300C CD38 CD40 CD68 CD69 CD83 CD86 CDC40 CDC42EP2 CDH23 CDK17 CDKN1A CDKN1C CEACAM1 CEACAM3 CEBPD CER1 CFAP418 CFB CGAS CHMP5 CHORDC1 CHRNA4 CHRNB1 CITED2 CLCN3 CLDN12 CLDN18 CLDN23 CLEC1A CLEC1B CLEC4D CLEC4G CLEC5A CLIC4 CLU CMC1 CMC2 CMKLR1 CMTM5 CMTR1 CNDP2 CNGA1 CNIH4 CNP COL23A1 COL8A2 COXFA4L3 CPEB3 CREG1 CSRNP1 CSTF2T CTNNA1 CTSD CTSL CTSZ CUL1 CUX1 CXCL10 CYSLTR1 CYSTM1 DAAM2 DAB2 DAPP1 DBF4B DDB2 DDIT3 DDX43 DDX60 DEFB1 DERL1 DGKI DHX58 DIAPH2 DKK4 DNAJA1 DNAJC1 DNAJC15 DOP1A DPH3 DRAP1 DTX3L DUSP1 DUSP19 DUSP3 DUSP5 DYNLT1 ECE2 ECHDC3 EGF EGFL7 ELF1 ELF2 ELF4 ELL2 ELMOD2 ELOVL3 ELOVL7 EMILIN2 EMP1 ENPP2 EPB41L3 EPC1 EPHB1 EPHB2 EPSTI1 ERCC1 ESAM ETV6 ETV7 EVI2A EXOC1 EXOC3L1 EXT1 EXT2 FAM20A FAM241A FAM89A FANCL FAR2 FASLG FBXO39 FBXO6 FCER1G FCGR1A FCGR2B FDXR FEM1B FFAR2 FFAR3 FGD2 FGD4 FGF14 FKBP15 FLCN FLVCR2 FMNL2 FMR1 FMR1NB FNDC3A FOSL2 FOXC1 FOXN1 FOXN2 FPR2 FRMD3 FSHB FUT4 FYB1 FYTTD1 FZD2 G0S2 GABRP GADD45A GADD45B GADD45G GALE GALM GALNT18 GAS6 GATA2 GATB GBA1 GBP1 GBP3 GBP4 GBP5 GBP6 GCH1 GCKR GCNT1 GCNT2 GDAP2 GEM GEN1 GIMAP6 GIMAP8 GJA4 GJB4 GLMP GLRX GLYATL1 GM2A GNG5 GNGT2 GOLM1 GORASP1 GOSR2 GP1BA GP1BB GP9 GPALPP1 GPBAR1 GPD2 GPER1 GPR12 GPR141 GPR84 GPRC5C GRIN3A GRN GSX2 GTPBP2 H1-0 H1-2 H1-6 H2AC12 H2AC17 H2AC18 H2AC20 H2AC7 H2AC8 H2AJ H2BC11 H2BC12 H2BC15 H2BC21 H2BC5 H2BC9 H3C10 H3C11 H3C4 H3C6 H4C12 H4C14 H4C4 H4C5 H4C8 HAUS4 HAVCR2 HECW2 HEG1 HELZ2 HERC5 HERPUD2 HES4 HESX1 HHEX HIF1A HINT3 HIVEP1 HK3 HMGCL HMOX1 HNRNPLL HP HPD HPS5 HROB HSD3B7 HSH2D HSPA1B HSPA6 HSPB1 HSPB9 IDO1 IER2 IFI16 IFI27 IFI30 IFI35 IFI44 IFI44L IFI6 IFIH1 IFIT1 IFIT2 IFIT3 IFIT5 IFITM1 IFT56 IGF2BP3 IGFBP2 IGFBP7 IL15 IL15RA IL17RC IL18R1 IL18RAP IL1B IL1RN IL27 IL4I1 ILRUN ING4 INPP5F IRAK3 IREB2 IRF1 IRF5 ISG15 ISG20 ITGA2B ITGB3 ITGB5 JAK2 JUP KCND1 KCTD12 KCTD14 KDM1B KDM6A KIAA0319L KIF1B KIF23 KIN KLF6 KLK1 KNL1 KPNB1 KPTN KYNU L1TD1 LACTB LAG3 LAMC2 LAMP2 LAMP3 LAMP5 LAP3 LARP4 LARP4B LARS2 LATS2 LDB3 LDLR LGALS3BP LGALS8 LGALSL LGMN LHFPL2 LILRA5 LILRA6 LILRB1 LIN7A LMNB1 LMO2 LMTK2 LNPEP LONRF1 LOX LPAR6 LRFN1 LRG1 LRRC70 LRRC74A LRRK1 LTBR LY6E LY96 LYRM1 LYSMD2 MAB21L3 MAFB MAFG MAP1A MAP2K3 MAP3K8 MAPKAPK2 MARCKS MARCO MCEMP1 MCL1 MCM9 MCMBP MDK MEF2A MEFV MEIS1 MEN1 MEP1B MERTK MESP1 MFSD12 MGLL MICB MINDY3 MMD MOB3C MOV10 MRPL42 MRPL44 MRPS18A MS4A4A MS4A6A MSR1 MSRB2 MT1B MT1F MT1H MT1M MT2A MTCL2 MTHFD2 MTMR6 MX1 MX2 MYBPC3 MYF5 MYL9 MYLK MYO10 MYO1A MYOF MYOM1 N4BP2L2 NACC2 NADK NAGA NAGK NAIF1 NAPA NBN NCF1 NCOA7 NDC80 NDUFB3 NECTIN2 NEU1 NEXN NFE2L3 NFIL3 NFKBIE NINJ1 NKAIN1 NLN NLRC4 NME7 NMI NOS1AP NPC2 NPHP1 NR1H3 NRAS NRIP1 NRN1 NT5C3A NTNG2 NUB1 NUF2 NUP50 NUP58 OAS1 OAS2 OAS3 OASL OR52A5 OSBPL5 OSCAR OSM OTOF P2RY12 P2RY6 PABIR3 PALM2AKAP2 PAM PARP10 PARP11 PARP12 PARP14 PARP9 PATL1 PCGF5 PCSK6 PDGFA PHACTR1 PHACTR2 PHACTR4 PHF11 PHLDA2 PHTF1 PI4K2B PILRA PIWIL4 PKD2L1 PLA2G15 PLA2G4A PLA2G4C PLAAT2 PLAAT3 PLAC8 PLAUR PLEKHO2 PLSCR1 PLSCR4 PMAIP1 PML PNKD PNPT1 POPDC1 PPARGC1B PPCS PPM1K PRDM5 PRICKLE1 PRKAG2 PRRG2 PRRG4 PSEN2 PSMA4 PSTPIP2 PTCRA PTP4A1 PTPN2 PTPRO PUS10 RAB13 RAB20 RAB24 RAB8A RAB8B RAP2C RASGEF1B RASGRP3 RBBP6 RBM10 RBM18 RBM19 RBM45 RBMS2 RCBTB2 REPS2 RETN RGL1 RGS1 RHBDD1 RHEBL1 RHOBTB1 RHOT1 RIGI RIN1 RIN2 RIPK2 RIT1 RMI1 RMI2 RNASE1 RNASE2 RNASE3 RNF13 RNF135 RNF138 RNF145 RNF185 RNF19B RNF20 RNF213 RNF43 ROCK2 RPA4 RRAGD RRAS RRBP1 RSAD2 RSPH9 RTCA RTCB RTN2 RTP4 RUBCN RUFY4 S100A6 SAMD14 SAMD4A SAMD9 SAMSN1 SAP30 SAR1B SAT1 SBNO2 SCAPER SCARB2 SCCPDH SCIMP SCLT1 SCN11A SCO2 SDC3 SDSL SEC22C SEC24C SECTM1 SELP SEPTIN4 SERPING1 SERTAD1 SESTD1 SH3GL2 SH3GLB1 SHFL SHISA5 SHTN1 SIAE SIGLEC1 SIGLEC11 SIGLEC12 SIGLEC5 SIGLEC7 SIGLEC9 SIL1 SIM1 SIPA1L2 SIRT5 SLA SLC16A3 SLC22A1 SLC22A15 SLC22A16 SLC22A4 SLC24A1 SLC25A13 SLC25A28 SLC26A8 SLC27A3 SLC2A6 SLC30A1 SLC31A1 SLC35A3 SLC37A1 SLC39A11 SLC3A2 SLC44A3 SLC47A1 SLC49A3 SLC4A1AP SLC6A12 SLC71A2 SLC8A3 SLFN11 SLFN12 SLIT1 SMAD1 SMAD3 SMCO4 SMPDL3A SMU1 SNF8 SNTB1 SNX20 SOCS1 SOX18 SP110 SP140 SPATS2L SPG11 SPHK1 SPIN1 SPOCD1 SPPL2A SPSB1 SPTLC2 SPTSSA SQOR SQSTM1 SRBD1 SRC SRD5A1 SREK1 SRGAP2 SRL SSB ST14 ST3GAL4 ST3GAL6 STAB1 STAC3 STAP1 STAP2 STARD8 STAT1 STAT2 STBD1 STIMATE STK3 STOM STOML1 STX11 STX17 STX1B STYXL1 SUCNR1 SUOX SYNGR2 SYT7 SYTL3 SYTL4 TAAR5 TAFA5 TANK TAP1 TAP2 TARS1 TASL TBXA2R TCF15 TCIRG1 TCN1 TCN2 TDRD7 TENT5A TERF1 TFEC TFPI TGM1 TGOLN2 TIFA TIMM10 TLR4 TLR6 TLR7 TMED7 TMEM123 TMEM126B TMEM140 TMEM187 TMEM252 TMEM255A TMEM260 TMEM268 TMEM51 TMEM60 TMEM62 TMIGD3 TMOD3 TMT1B TNFAIP3 TNFAIP6 TNFSF10 TNFSF13B TNNT1 TNS3 TOR1A TOR1B TOR3A TOR4A TP53I3 TPPP TRAFD1 TRANK1 TREML2 TRIB1 TRIM14 TRIM21 TRIM22 TRIM25 TRIM38 TRIM5 TRIM56 TRIM6 TRIM69 TRIM7 TRIP4 TRIP6 TRPV4 TSC22D1 TSSK1B TTC21A TUBA3C TUFT1 TWF1 TXNL4B TYMP UBE2L6 UBE2S UNC93B1 USP18 USP25 USP30 UTRN VAMP5 VCPIP1 VMA12 VPS9D1 VRK2 VSIG10L VWA5A WARS1 WDFY1 WDR41 WSB1 XAF1 XPO1 XRN1 ZBP1 ZBTB12 ZC3HAV1 ZFP36 ZFYVE26 ZNF197 ZNF200 ZNF221 ZNF267 ZNF350 ZNF366 ZNF438 ZNF484 ZNF618 ZNF684 ZNFX1
Column: Table_1.xlsx-S3-DEGs-Unnamed_10

Genes (2127): ABCA1 ABCA12 ABCD1 ABCG1 ABCG4 ABHD16B ABHD2 ABI1 ABTB2 ACAP2 ACKR1 ACKR5 ACOT9 ACP4 ACRV1 ACSF2 ACSL1 ACSL4 ACTL6B ACTR3 ACTRT1 ADAMTS17 ADAR ADCYAP1R1 ADD1 ADGRE1 ADGRE5 ADGRG3 ADGRL1 ADH4 ADI1 ADIPOR1 ADM ADORA1 ADPRH ADRA1A ADRA1B ADRA1D ADRA2A ADRA2C ADSS1 AFF1 AFTPH AGBL5 AGER AGL AGR2 AGTPBP1 AGTRAP AHSG AIFM3 AIM2 AKAP9 ALAS2 ALDH1A1 ALDH3B1 ALDH8A1 ALG11 ALG2 ALPG ALPI ALS2CL AMIGO1 AMOTL2 AMPD3 AMY2B ANAPC11 ANGPTL4 ANK1 ANKLE1 ANKRD22 ANKRD33 ANKRD53 ANO7 ANP32A ANXA3 ANXA4 AOAH AOC1 AOC3 AP1AR AP1M2 AP2A1 AP5B1 APH1A APOBEC3A APOC3 APOF APOL1 APOL5 AQP12A AQP7 AQP9 ARAP1 ARAP2 ARF6 ARFGEF1 ARHGAP17 ARHGAP18 ARHGAP25 ARHGAP27 ARHGAP35 ARHGEF11 ARHGEF17 ARHGEF40 ARID4A ARID4B ARID5A ARL11 ARL4A ARL5B ARL6IP1 ARL6IP4 ARL8B ARLN ARMC6 ARPC2 ARRB1 ARRB2 ARSB ARX ASAH1 ASAP2 ASB10 ASCC3 ASH1L ASIC1 ASPRV1 ATAT1 ATF1 ATF3 ATF7IP ATG3 ATG4D ATMIN ATP1A2 ATP1A4 ATP2B1 ATP6V0B ATP6V0C ATP6V0D2 ATP6V1G2 ATP8B4 AXL AZI2 B2M B3GAT1 B3GNT5 B4GALNT1 B4GALT2 B4GALT5 BAALC BAG6 BAGE5 BAIAP2 BAMBI BANF2 BARX2 BATF2 BAX BAZ1A BAZ2A BBS10 BCAM BCAN BCAS2 BCHE BCL11A BCL11B BCL2A1 BCL2L2 BCL9 BDKRB1 BDNF BEND7 BID BIN2 BIRC3 BLCAP BLNK BLOC1S6 BLTP2 BLVRB BLZF1 BMP2K BMP3 BMP8B BMPR2 BNIP3L BNIP5 BOD1L1 BOK BPGM BPIFA1 BRCA2 BRD8 BRINP2 BRWD3 BST1 BST2 BTBD3 BTG4 BTN3A1 C11orf68 C14orf119 C16orf46 C16orf54 C17orf58 C18orf32 C19orf12 C1GALT1 C1QA C1QL1 C1QL2 C1orf198 C2 C2orf76 C3AR1 C4orf33 C6orf62 C9orf72 CA1 CA2 CA9 CACFD1 CACNA1A CACNA1E CACNA1I CACNG1 CACNG7 CACYBP CADM4 CALHM6 CALML5 CALY CAMK1G CAMK2A CAMKK2 CAMKV CAMSAP3 CAMTA2 CAPG CAPN9 CARD16 CARS1 CARS2 CASP1 CASP4 CASP5 CASP7 CASP8 CASTOR1 CAT CATIP CAVIN2 CBFA2T3 CBL CBS CBX3 CCBE1 CCDC142 CCDC186 CCDC60 CCDC63 CCDC7 CCDC70 CCDC91 CCL16 CCL2 CCL26 CCL28 CCL8 CCN5 CCNT2 CCR1 CCR9 CD163 CD164 CD177 CD1A CD1D CD200 CD274 CD2AP CD300A CD300LF CD302 CD53 CD55 CD68 CD69 CDC14B CDC34 CDC42 CDC42EP1 CDC42EP2 CDCP1 CDH23 CDH26 CDK18 CDKN1C CEACAM1 CEACAM19 CEND1 CEP63 CEPT1 CERS1 CES1 CES2 CETP CFAP47 CFAP58 CFAP65 CFB CFD CFDP1 CFH CFL2 CFP CHAC1 CHAT CHD1 CHKA CHMP5 CHPT1 CHRAC1 CHRNA10 CHRNA2 CHRNE CHST1 CHST7 CIMAP1D CIMIP4 CIMIP5 CIRSR CKB CLCN1 CLDN14 CLEC12A CLEC18B CLEC18C CLEC1A CLEC1B CLEC3B CLEC4D CLEC4F CLEC4G CLEC5A CLEC7A CLIC2 CLK1 CLN8 CLRN3 CLSTN2 CLTCL1 CLUH CMBL CMIP CMKLR1 CMPK2 CMTM2 CMTM3 CMTR1 CNEP1R1 CNGB1 CNIH2 CNIH4 CNP COL11A2 COL1A1 COL20A1 COL4A2 COL4A6 COL8A2 COL9A1 COL9A2 COX8C COXFA4L3 CPEB3 CPEB4 CPLX1 CPLX3 CPNE8 CPPED1 CPSF7 CR1 CRCP CREB5 CREBBP CREBL2 CREG1 CRISP2 CRMP1 CRYBA1 CSDC2 CSF2 CSF2RB CSF3R CSNK1A1 CSNK1G2 CSRNP1 CTBS CTNNB1 CTPS2 CTR9 CTRB2 CTSC CTSE CTSL CTSV CTXN1 CWC22 CXCL1 CXCL10 CXCL16 CXCL17 CXCL5 CXCR1 CXCR2 CYB561 CYB5R3 CYGB CYP26A1 CYP4A11 CYP4F11 CYP8B1 CYRIA CYRIB CYSLTR2 CYSTM1 CYTH3 DAAM2 DACH1 DCAF12 DCAF6 DCHS1 DCLRE1C DCN DCPH1 DCTN1 DCTN6 DCX DDAH2 DDB2 DDHD1 DDI1 DDX60 DEDD DEDD2 DEFB1 DEFB123 DENND1A DENND6B DENR DES DGAT2 DHPS DHRSX DHX58 DICER1 DIDO1 DIP2A DIPK2A DIPK2B DISC1 DLEC1 DLEU7 DLX2 DLX3 DMC1 DMRTB1 DMTN DMXL1 DNA2 DNAAF1 DNAAF11 DNAH5 DNAJB4 DNAJC1 DNAJC13 DNAJC2 DNAJC28 DNTTIP2 DOCK8 DOK2 DOK3 DPF1 DPPA4 DPYSL5 DRD3 DSCAM DSG2 DTWD2 DTX3L DUSP1 DUSP11 DUSP15 DUSP6 DUX3 DYDC2 DYNC1LI1 DYNLT1 DYRK1B DYSF DZIP1L DZIP3 EAF1 EAPP ECE1 EFNA3 EFS EGFR EID2B EIF1AD EIF2AK2 EIF2S2 EIF4E EIF4G3 ELAVL2 ELAVL3 ELF1 ELF2 ELF3 ELMOD3 ELOA ELOA2 ELOVL3 ELOVL4 ELOVL7 ELP5 EMC10 EMILIN2 EN1 EPAS1 EPB41 EPB41L4B EPB42 EPCAM EPHA5 EPHA8 EPHX1 EPHX3 ERBIN ERI1 ERI3 ERICH3 ERLIN1 ERMAP ERP44 ERVFRD-1 ESCO1 ESPN ETFBKMT ETFRF1 ETHE1 ETNK2 ETV2 ETV6 EVC2 EVI2A EVI2B EXO5 EXOC1 EXOC3L1 EXOC3L2 EXOC4 EXOC8 EXOG EXT1 EYA2 F11R F13A1 F2RL1 FA2H FAABTP FAM107A FAM117A FAM131B FAM174A FAM178B FAM194C FAM219A FAM234B FAM241A FAM53A FAM76B FAM8A1 FAR2 FAS FAXC FBXL7 FBXO16 FBXO2 FBXO38 FBXO42 FBXO7 FBXO9 FCF1 FCGR1A FCGR2A FCGR2B FCGR3A FCGR3B FCHO2 FFAR2 FGD4 FGF13 FGFBP3 FGFR1OP2 FGFR3 FGL2 FGR FIBCD1 FIGLA FKBP10 FKBP14 FKBP1B FKBP2 FKBP8 FLCN FLI1 FLNA FLVCR2 FLYWCH1 FNBP1L FNDC3A FOLR1 FOLR2 FOS FOSL2 FOXC1 FOXP1 FRMD6 FRMPD2 FUNDC2 FXR2 FXYD2 FXYD7 FYB1 FYTTD1 FZD2 FZD5 FZD8 G6PC1 G6PC2 GAB2 GABARAPL2 GABRA4 GADD45B GAL3ST3 GALE GALM GALNS GALNT14 GALNT3 GALNT6 GAP43 GASK1B GAST GATA1 GBP1 GBP3 GBP4 GBP5 GBP6 GCA GCC2 GCFC2 GCH1 GCLM GDAP1L1 GDF11 GDNF GDPD2 GDPD4 GHSR GID4 GIMAP1 GIMAP2 GIMAP7 GIMAP8 GJB3 GK GKN2 GLIPR1L2 GLIS3 GLOD5 GLP1R GLRA1 GLRX GLT1D1 GLT6D1 GLYAT GMPR GNA13 GNA14 GNAI3 GNAT1 GNB2 GNB4 GOLM1 GOLT1B GORASP1 GOSR1 GP6 GPA33 GPAT4 GPATCH8 GPBAR1 GPBP1 GPBP1L1 GPD2 GPKOW GPN3 GPR141 GPR146 GPR149 GPR173 GPR50 GPR65 GPRC5A GPX3 GRB2 GRB7 GRIN3A GRINA GRK3 GRM5 GRN GSN GTF2A1 GTF2H1 GTF2I GTPBP1 GTPBP10 GTPBP2 GUCA2A GUCY1A1 GYPB GYPC GYPE H1-1 H2AB2 H2AC18 H2AC20 H2AC21 H2AC7 H2AJ H2BC21 H3-4 H3-5 H3C4 H4C5 HAAO HACD4 HAGH HAO2 HAS1 HAUS2 HBD HBE1 HBG1 HCAR2 HCCS HCK HDAC5 HDAC9 HDGFL1 HECA HECTD2 HELZ2 HEMGN HERC4 HERC5 HERPUD2 HES1 HES4 HESX1 HEXD HEY1 HEYL HGD HHEX HIF1A HIF3A HILPDA HIRA HIVEP2 HIVEP3 HK2 HLA-C HLA-DRB1 HLA-DRB3 HLA-DRB5 HLA-E HLA-G HM13 HMGCS2 HMGN3 HMOX1 HNRNPCL1 HNRNPH1 HNRNPH3 HNRNPLL HOXA6 HOXC10 HOXC13 HOXC5 HOXD11 HOXD4 HP HPN HPSE HPSE2 HR HS1BP3 HS3ST3B1 HS3ST6 HSD11B1L HSD17B13 HSD3B7 HSF1 HSPA1A HSPA1B HSPA4 HSPB1 HSPB9 HSPG2 HTR3A HTR6 HYAL4 HYCC2 HYKK IDI1 IDO1 IFI16 IFI30 IFI44 IFI44L IFI6 IFIH1 IFIT1 IFIT1B IFIT2 IFIT3 IFIT5 IFNAR2 IFRD1 IFT122 IFT140 IFT70A IGF2BP1 IGF2BP2 IGF2BP3 IGFL2 IGFL3 IGSF6 IKBKB IL10 IL16 IL17C IL17RC IL17RD IL17REL IL18R1 IL1B IL1R1 IL1R2 IL1RAP IL1RN IL22RA2 IL24 IL27 IL36RN IL37 IL3RA IL4I1 ILDR2 ILK IMPDH1 INS INSM1 INTS8 IQGAP1 IQSEC2 IRF2 IRF7 IRX6 ISCA1 ISG15 ISL2 ISLR ISYNA1 ITGA2B ITGB5 ITGBL1 ITM2B ITPK1 ITPRID2 ITPRIP ITPRIPL2 ITSN2 JAK3 JAZF1 JHY JMJD1C JPH1 JPH3 JPH4 JUP KAT2B KAT5 KATNBL1 KCMF1 KCNA6 KCND1 KCND3 KCNE3 KCNG4 KCNJ10 KCNJ15 KCNJ2 KCTD12 KCTD13 KCTD17 KCTD7 KCTD8 KDF1 KDM1B KDM2B KDM3A KDM6A KDM6B KDR KERA KIAA0319L KIAA0408 KIAA1958 KIF16B KIF18A KIF1B KIR2DL4 KIR2DS5 KIR3DL1 KIR3DL2 KIR3DL3 KIRREL3 KLC3 KLF10 KLF11 KLF15 KLF16 KLF5 KLHDC8B KLHL18 KLHL2 KLHL26 KLHL27 KLHL4 KLHL5 KLK1 KLK8 KMT2D KMT2E KNDC1 KPNA2 KRCC1 KRT1 KRT17 KRT20 KRT3 KRT33B KRT36 KRT37 KRT71 KRT75 KRT84 KRTAP10-11 KRTAP10-2 KRTAP10-4 KRTAP10-8 KRTAP5-10 KYNU L3MBTL3 L3MBTL4 LACC1 LACTB LAMA3 LAMP2 LAMP3 LAP3 LAPTM4A LAT2 LATS2 LCA5L LDB1 LDHAL6A LDLRAD2 LDLRAD3 LELP1 LENEP LENG8 LEP LFNG LGALS12 LGALS2 LGALS3BP LGALS8 LGALS9 LGALS9B LGMN LHB LHFPL2 LILRA1 LILRA2 LILRA3 LILRA4 LILRA5 LILRB1 LILRB3 LILRB5 LIMK2 LIMS1 LIN7A LIN7C LIPJ LMAN1L LMO2 LOXL2 LPAR6 LPCAT2 LPIN2 LRG1 LRIF1 LRP1 LRP10 LRP2BP LRRC25 LRRC59 LRRC71 LRRC73 LRRK2 LSM6 LST1 LTBP1 LTK LUC7L3 LY75 LYPD2 LYPD3 LYPD6B LYSMD2 LYSMD3 MAB21L2 MACROH2A1 MAFB MAFF MAG MAGEB3 MAGI1 MAGT1 MAK MANBAL MANSC1 MAP1S MAP2K3 MAP3K14 MAP3K4 MAP3K7CL MAPK10 MAPK15 MAPK8IP2 MAPKAPK2 MARCHF1 MARCHF8 MARCKS MARK2 MAST2 MATN2 MAVS MAX MBD2 MBD3L1 MBNL3 MBOAT2 MBOAT7 MCHR2 MCL1 MCM8 MCMDC2 MCRS1 MCTP1 MDK MEAK7 MED11 MED18 MED21 MED22 MEF2A MEFV MEGF9 MEP1B METRNL METTL21A METTL2B MFAP3 MFAP4 MGAM MGAT5B MID1 MID1IP1 MIER2 MIGA1 MIMS2 MINDY1 MINDY4 MKNK2 MLKL MLLT10 MLPH MLST8 MLX MLXIP MMP24 MOB1A MOB1B MORC1 MOSPD2 MOSPD3 MOV10 MOV10L1 MPHOSPH10 MPI MPLKIP MPP1 MPV17L MPZ MPZL3 MRAP MRGPRD MROH2B MROH8 MRPL44 MRPL57 MS4A14 MS4A15 MS4A4A MS4A6A MS4A7 MSL2 MSR1 MT1A MT1G MT2A MTFMT MTG2 MTMR6 MTRR MUC21 MUCL1 MUCL3 MUSTN1 MVB12B MX2 MXD1 MXI1 MXRA7 MYADM MYCL MYEOV MYH14 MYL1 MYL9 MYO7A MYO7B MYOF MYRF NAA50 NAALADL2 NACC1 NAGK NAGS NALF2 NAMPT NAP1L1 NAPA NBN NBPF10 NCF2 NCF4 NCOA1 NCOA7 NDP NDUFAF7 NDUFS2 NECAP2 NECTIN2 NECTIN4 NEDD9 NEFL NELL1 NETO1 NEUROG3 NEXN NFAM1 NFAT5 NFATC1 NFE2L3 NFIA NFIC NFIL3 NFIX NFKBIE NFKBIZ NFYB NHLH1 NIBAN1 NIBAN2 NIT1 NLGN2 NLK NLRC4 NLRP1 NLRP3 NODAL NOL10 NOM1 NPFF NPHS2 NPR1 NPSR1 NPTN NR1D1 NR1I2 NR3C1 NRBP1 NRG3 NSD3 NSG2 NSMCE3 NSUN6 NT5C2 NT5C3A NTNG2 NUB1 NUDT17 NXNL1 NXT2 NYX OAS1 OAS2 OAS3 OASL ODAD4 ODF4 OGFRL1 OIT3 OLFML3 OLR1 OMA1 OPN3 OPRM1 OR10Q1 OR1L8 OR1N1 OR2A14 OR2AK2 OR2D3 OR2H2 OR2W3 OR4A15 OR4C13 OR4C16 OR4D1 OR4D5 OR4D6 OR51M1 OR51Q1 OR51S1 OR52B6 OR52D1 OR52K2 OR52N2 OR52W1 OR56B4 OR6F1 OR6M1 OR8D1 OR8H3 OR8K5 ORMDL2 OSBP2 OSBPL11 OSBPL2 OSBPL8 OSGIN2 OSM OTOF OTP OTUD5 OTULINL OVOL1 P2RX6 P2RY13 P2RY14 P2RY6 PABIR1 PADI1 PADI2 PAEP PAK1 PAK2 PALB2 PAPOLG PARP10 PARP12 PARP14 PARP8 PARP9 PARVA PAX9 PCBP3 PCDH12 PCDHB9 PCF11 PCGF3 PCGF5 PCMTD1 PCTP PCYOX1L PDAP1 PDE4A PDE4C PDE5A PDGFA PDGFB PDK4 PDLIM5 PDPK1 PDYN PDZK1IP1 PELI1 PF4 PF4V1 PFKFB3 PGLYRP4 PGPEP1 PHACTR2 PHC1 PHC2 PHEX PHF20L1 PHF23 PHF3 PHLDB1 PI4K2B PIGR PIGX PIK3AP1 PIK3C3 PIK3CA PIK3R1 PIK3R3 PIK3R6 PILRA PINK1 PIP4K2A PITX2 PIWIL4 PJA1 PKD2L1 PKIG PKN2 PKP2 PLA2G2D PLA2G3 PLA2G6 PLAA PLAGL1 PLAUR PLCB1 PLCL1 PLD2 PLEC PLEK2 PLEKHB2 PLEKHO2 PLIN5 PLSCR1 PLSCR4 PLTP PLVAP PLXDC2 PMAIP1 PML PNLDC1 PNPLA8 POC1B PODNL1 POFUT1 POLH POLR1G POM121L12 POMK POT1 POTEA POU5F2 PPARG PPBP PPIF PPIG PPIL2 PPIL3 PPM1L PPP1R12A PPP1R15B PPP1R27 PPP1R3D PPP2R2B PPP2R5C PPP3CA PPP4R1 PRAMEF10 PRAMEF6 PRDM1 PRELP PREX1 PRICKLE2 PRIM2 PRKACA PRKACB PRKACG PRKAG2 PRKAG3 PRKAR1A PRKCB PRKD2 PRKG1 PRMT2IP PRMT8 PROCA1 PROP1 PROS1 PRPH PRR14L PRR16 PRRG4 PRSS35 PRXL2A PRXL2C PSCA PSD3 PSG9 PSMA4 PSMB8 PSMC6 PSRC1 PSTPIP2 PTAFR PTGIR PTGR2 PTH2 PTK2B PTMA PTP4A1 PTPA PTPN9 PTPRA PTPRC PTPRM PTPRN2 PTPRO PXN PYGL QKI QNG1 QRICH1 QSOX1 QTRT2 RAB11FIP1 RAB13 RAB17 RAB1B RAB20 RAB24 RAB33B RAB3D RAB41 RAB4B RAB5C RAB6A RAB6B RAB8B RABGEF1 RAD51 RAD51B RALGAPA2 RANBP9 RANGRF RAP1B RAPGEFL1 RASGEF1B RASSF2 RASSF6 RAX2 RBBP9 RBCK1 RBM12B RBM28 RBM33 RBM39 RBM41 RBM47 RBMS2 RBMXL1 RCHY1 RCN3 REG1A REL RELB REM1 REPIN1 REPS2 RERE RESF1 RETN RFK RFX2 RGL1 RGMA RGPD2 RHAG RHBDF2 RHBDL2 RHCE RHD RHOB RHOT1 RIC8B RICTOR RIGI RIMKLA RIN1 RIN2 RNASEH2C RNASEL RNF122 RNF123 RNF13 RNF130 RNF135 RNF138 RNF141 RNF149 RNF19A RNF19B RNF39 RNF43 RNPC3 RO60 ROPN1B RPGR RPP38 RPS6KC1 RRAGD RRM2B RSAD2 RSF1 RSPH9 RSRP1 RSU1 RTF1 RTL8A RTP2 RTP4 RUFY3 RUFY4 RUMY4 RUNDC3A RXRG RYR1 S100A1 S100A11 S100A12 SAA4 SACK1A SACK1F SALL1 SAMD14 SAMD4A SAMD8 SAMD9 SAMD9L SAMSN1 SAP30L SAR1A SAT1 SAXO6 SBF2 SBK1 SBNO2 SC5D SCAF1 SCARF1 SCFD2 SCGN SCIMP SCLT1 SCN3B SCNN1B SCP2 SCRT1 SCRT2 SCT SDCBP SDHAF3 SDSL SEC14L4 SECISBP2L SECTM1 SELENBP1 SELENOT SELP SEMA3B SEMA6B SENP3 SENP7 SEPTIN4 SEPTIN6 SEPTIN7 SERP1 SERPINA1 SERPING1 SESN3 SESTD1 SETX SF3B6 SFMBT2 SFXN2 SGPP2 SH2B2 SH3BGR SHANK1 SHC1 SHFL SHOC2 SHOX SIAE SIAH2 SIGLEC1 SIGLEC11 SIGLEC12 SIGLEC5 SIGLEC7 SIPA1L1 SIPA1L2 SIPA1L3 SIRPA SIRPB1 SIRPD SIRT3 SKAP2 SLA SLC13A2 SLC14A1 SLC16A13 SLC16A8 SLC1A3 SLC22A15 SLC22A16 SLC22A17 SLC22A4 SLC23A1 SLC23A2 SLC24A1 SLC24A3 SLC24A4 SLC25A16 SLC25A37 SLC25A47 SLC26A1 SLC26A6 SLC26A9 SLC27A3 SLC28A1 SLC2A14 SLC30A3 SLC30A4 SLC31A2 SLC34A1 SLC35A2 SLC35E1 SLC35G3 SLC36A1 SLC38A5 SLC38A8 SLC43A3 SLC49A3 SLC4A1 SLC50A1 SLC52A3 SLC5A8 SLC5A9 SLC66A1 SLC67A2 SLC6A12 SLC6A13 SLC6A6 SLC6A8 SLC71A1 SLC8A1 SLC9A4 SLCO1A2 SLCO3A1 SLPI SLX1B SMAD7 SMARCC2 SMC3 SMIM14 SMIM29 SMIM3 SMOC1 SMPD1 SMU1 SMYD5 SNAP23 SNAP25 SNAPC1 SNCA SNN SNURF SNW1 SNX10 SNX14 SNX20 SNX24 SNX6 SOCS1 SOCS3 SOCS5 SOFU1 SORD SOST SOSTDC1 SOX10 SOX12 SOX7 SOX8 SP100 SP110 SP140 SP140L SP3 SP6 SP8 SPACA4 SPAST SPATA13 SPATA2L SPATS2L SPEF2 SPHKAP SPI1 SPICE1 SPIN2B SPIRE2 SPOPL SPRED2 SPRR4 SPRYD3 SPTA1 SPTBN5 SPTLC1 SQOR SRC SRGAP2 SRRD SRSF11 SSB SSTR2 SSX5 ST3GAL6 ST6GAL1 ST6GALNAC2 ST8SIA4 STAC2 STAC3 STAP1 STAT1 STBD1 STK17A STK17B STK3 STK33 STOM STPG3 STRADB STS STX11 STX16 STX3 STX7 STXBP1 SUCO SUDS3 SUFU SULF2 SULT2B1 SUMO1 SVIL SWT1 SYAP1 SYF2 SYN2 SYNGAP1 SYNJ1 SYP SYPL1 SYT5 SYTL2 TACSTD2 TAF1 TAF1D TAF7 TAF8 TAGLN TAL1 TAL2 TANK TARDBP TARS2 TAS2R16 TAS2R3 TAS2R5 TASL TBC1D10B TBC1D23 TBC1D32 TBKBP1 TCF7L2 TCL1B TCN2 TDP1 TDP2 TDRD7 TDRD9 TEC TEDDM1 TENT5A TERF1 TESC TET2 TEX28 TEX44 TFAP2A TFE3 TFF1 TFG TGFA TGIF1 TGM1 TGM2 TGM3 THAP8 THBS3 THEMIS2 THSD1 TIMP2 TLCD1 TLE6 TLR1 TLR2 TLR4 TMBIM1 TMC4 TMCC2 TMCC3 TMEM102 TMEM121B TMEM123 TMEM128 TMEM140 TMEM151A TMEM176A TMEM176B TMEM217 TMEM231 TMEM252 TMEM255A TMEM267 TMEM45B TMEM50A TMEM59L TMEM61 TMEM63B TMEM63C TMEM88 TMOD1 TMPRSS11D TMPRSS2 TMPRSS9 TMSB4X TMT1A TNFAIP3 TNFRSF10B TNFRSF1B TNFSF10 TNFSF13 TNFSF13B TNIP3 TNNI1 TNRC6B TNS1 TNS4 TOMM70 TONSL TOP1 TOPORS TOR1B TOX4 TP53I13 TPK1 TPM2 TPPP3 TPRKB TPSG1 TRAFD1 TRAPPC6B TRDN TREM1 TREML2 TRIL TRIM10 TRIM13 TRIM14 TRIM15 TRIM3 TRIM31 TRIM38 TRIM48 TRIM5 TRIM56 TRIM58 TRIM6 TRIM67 TRIM7 TRIO TRIP12 TRMT11 TRMT1L TRMT2A TRMT6 TRPA1 TRPC4 TRPC5 TRPM8 TSC22D1 TSC22D3 TSLP TSNAX TSPAN10 TSPAN14 TSPAN2 TSPAN5 TSR1 TTC21A TTC22 TTC7B TTC8 TTF1 TTN TTYH1 TTYH3 TUBB2A TUBB4A TUBGCP3 TUFT1 TUT7 TXNIP TXNL1 TYW1 U2AF1 UBE2D1 UBE2H UBE2J2 UBE2R2 UBE2V1 UBE2W UBQLNL UBXN11 UCN3 UEVLD UFM1 UGP2 UGT3A1 ULK2 UNC80 UNC93B1 UQCC1 USH1G USP10 USP15 USP20 USP25 USP28 USP43 USP49 USP6 USP8 USPL1 UTP23 UTS2R VAMP1 VANGL2 VAPB VAV2 VAV3 VAX2 VCPIP1 VEGFA VGLL2 VMA12 VN1R2 VNN1 VPS13B VPS13C VPS26A VPS41 VPS8 VRK2 VSIG2 VSX2 VTI1B VWA5A VWA7 VWCE WASHC4 WBP1 WDFY1 WDR11 WDR27 WDR44 WDTC1 WHRN WIPF1 WSB2 WWOX WWP2 XAF1 XIAP XPNPEP2 XPO6 XRCC2 XRN1 YAF2 YBX3 YIPF2 YIPF4 YIPF5 YPEL3 YTHDC1 YY1 ZAN ZAP70 ZBP1 ZBTB11 ZBTB18 ZBTB2 ZBTB44 ZBTB7A ZBTB7B ZC3H11A ZC3H18 ZC3HAV1 ZC3HAV1L ZCCHC2 ZDHHC18 ZDHHC22 ZFAT ZFP36L1 ZFP41 ZFYVE1 ZKSCAN1 ZNF112 ZNF114 ZNF12 ZNF124 ZNF14 ZNF140 ZNF155 ZNF200 ZNF223 ZNF227 ZNF23 ZNF28 ZNF32 ZNF320 ZNF331 ZNF366 ZNF418 ZNF438 ZNF454 ZNF483 ZNF485 ZNF503 ZNF557 ZNF57 ZNF579 ZNF580 ZNF585A ZNF592 ZNF600 ZNF662 ZNF667 ZNF669 ZNF682 ZNF684 ZNF70 ZNF703 ZNF766 ZNF804A ZNFX1 ZNG1A ZNRF4 ZRANB1 ZYX
Column: Table_1.xlsx-S3-DEGs-Unnamed_14

Genes (963): A4GALT AASS ABL2 ACAP2 ACKR1 ACKR2 ACKR3 ACP3 ACTL6B ACTRT1 ADAM33 ADAMTS4 ADCY1 ADGRE3 ADGRG2 ADGRG6 ADGRL2 ADIPOR1 ADRA1B ADRA2A ADRA2C AFAP1L1 AFF3 AFMID AGTR2 AHCTF1 AJUBA AKAP11 AKAP3 ALAS1 ALAS2 ALDH1A3 ALDH5A1 ALDOB ALOX15 ALPL ANKRD1 ANKRD12 ANKRD29 ANKRD50 ANTXR1 ANXA8 AOC2 AOX1 AP2A1 APCDD1L APOC3 ARAP3 ARHGAP29 ARHGAP39 ARHGEF40 ARL4A ARMCX1 ARPC2 ARSD ARSJ ASB9 ASCC2 ATM ATP10A ATP2B1 ATPSCKMT AZIN2 B3GAT1 B3GLCT BACE1 BAIAP2L1 BANF2 BBOF1 BCAN BCAR1 BCL2L1 BDKRB1 BDNF BEND2 BEND6 BLVRB BMP2 BMP2K BNC1 BNC2 BNIP3L BPGM BPIFA1 BRD4 BRIP1 C19orf33 C1QL1 C1QTNF1 C1QTNF4 C1orf210 C4BPA C5orf34 C9orf72 CA1 CABYR CACNA1I CACNA2D3 CACNG1 CACNG6 CADM3 CALB2 CALY CAMK1D CAMK2A CAMSAP3 CAP2 CAPN5 CARD10 CASS4 CASTOR1 CAV2 CAVIN1 CBFA2T3 CBS CC2D2A CCDC198 CCN1 CCNG2 CCNJL CCNT2 CCR6 CD109 CD1E CD24 CD302 CD47 CDC14B CDC34 CDC73 CDCP1 CDH11 CDH13 CDH2 CDH3 CDH9 CDHR3 CDO1 CELF5 CENPH CERS1 CFAP52 CFL2 CGNL1 CHAT CHMP3 CHPT1 CHRNA2 CHRNG CIB2 CIMAP1D CKMT1A CLEC9A CLMP CLN8 CLTA CMBL CMPK1 CMTM3 CMTM4 CNIH2 CNKSR3 CNN3 CNRIP1 CNTNAP2 COL4A5 COL5A1 COL5A2 COL6A1 COL8A1 CPA3 CPA4 CPE CPLX3 CPM CPPED1 CREB5 CRIP2 CRYBA1 CSF2RB CSH2 CSRP2 CTNNB1 CTSE CTXN1 CXADR CXCL2 CXCL5 CXCL6 CXCR5 CYBRD1 CYFIP1 CYGB CYP1B1 CYP8B1 CYTH3 DAW1 DBNDD1 DCAF12 DCAF4L1 DCAF6 DCBLD2 DDAH1 DDR1 DDX46 DENND2A DENND2B DEPDC7 DGAT2 DHRS2 DIP2A DKK1 DKK3 DKKL1 DLEC1 DMBT1 DMRTB1 DMTN DNA2 DNAJB4 DNAJC12 DNAJC2 DNAJC22 DNER DPEP3 DPF1 DPM2 DPPA4 DPYSL5 DR1 DRC11 DSC1 DSC2 DSCAM DST DTNA DUSP4 DYRK2 E2F6 EEF1A2 EFEMP1 EFHC2 EFNA1 EFNB3 EFS EGFLAM EIF5A2 EIF6 ELAPOR1 ELAVL2 ELAVL3 EML1 ENAH EPB41 EPB42 EPHA2 EPHB4 ERRFI1 ESYT3 ETNK2 EVA1A EVC2 EYA1 EYA4 F2RL1 F3 FAM167A FARP1 FAT1 FAXDC2 FBLN1 FBLN2 FBN1 FBXO7 FBXO9 FCHO2 FECH FERMT2 FGD1 FGFR3 FHOD3 FIBCD1 FILIP1L FJX1 FLNC FNDC4 FOXA1 FOXD1 FRMD4A FRMD6 FSTL1 G6PC1 GABARAPL2 GALNT16 GALNT17 GAS1 GATA1 GCA GCAT GEM GFRA3 GJA1 GJB2 GLIS3 GLRB GLRX5 GLT6D1 GLT8D2 GLUL GLYATL1 GMPR GNA12 GNA14 GNAQ GNG10 GNG12 GOLGA8B GPA33 GPNMB GPR146 GPR176 GPX6 GPX8 GRAMD1C GRB10 GREM1 GSDMA GSPT1 GSTM3 GSTT2 GTF2IRD2B GUCA2A GUCD1 GUK1 GYPB GYPC GYPE HAGH HBE1 HBG1 HBG2 HBZ HECTD2 HEMGN HEPACAM2 HES1 HEY1 HIF3A HIPK3 HMBS HMGCS2 HNRNPA1L2 HOXC10 HOXC6 HPN HPS1 HRK HS3ST6 HSD11B2 HSDL2 HSF1 HSPA12A HSPA4L HTR3A HTRA1 ID1 ID3 IFIT1B IFNB1 IFNE IFT70A IFT81 IFT88 IGF1R IGF2BP2 IGFBP3 IGFBP5 IGFL1 IGIP IGSF1 IGSF3 IKBIP IL13RA1 IL17REL IL1A IL1RAP IL24 IMPDH1 INA INTU IRAG1 IRS2 IRS4 IRX2 ISCA1 ISLR ITGB4 ITLN1 ITPRIPL1 JAK3 JAKMIP1 JAZF1 JMJD1C JPH1 KANK2 KATNBL1 KAZN KCNA6 KCNG4 KCNIP3 KCNJ10 KCTD5 KDELR3 KDM2B KDM3A KEL KIAA1217 KIF13A KIF18A KIF23 KIR3DL2 KISS1R KITLG KLC3 KLF1 KLF12 KLF3 KLF9 KLHL2 KLHL5 KNDC1 KRT1 KRT17 KRT18 KRT3 KRT34 KRT7 KRT71 KRT8 KRT80 LAMA3 LAMB1 LAMC2 LARP6 LAYN LCE3E LDHAL6A LDLRAD2 LDLRAD3 LEPR LGALS12 LGR4 LIMCH1 LIPG LIPJ LMCD1 LMNA LMO3 LOX LOXL1 LOXL2 LPAR1 LRP12 LRRC17 LRRC49 LRRC74A LRRFIP2 LRRN3 LUC7L3 LY6K LYPD1 LYPD2 LYPD3 MAB21L2 MAG MAGEA6 MAGED4B MAK MAMDC2 MAMLD1 MAP1S MAP2K3 MAP3K20 MAP3K4 MAP3K7CL MAP7 MAPK15 MAPK8IP2 MARCHF3 MARCHF4 MARCHF8 MATCAP2 MATN2 MBNL3 MCF2L2 MEIOB MEOX1 MEX3B MFSD2B MGARP MIB1 MICAL2 MICU3 MID1 MIMS2 MKRN1 MLF1 MLPH MMP28 MOCOS MOSPD3 MPDZ MPP1 MPP4 MPZL1 MRAP2 MRC2 MRGPRE MROH8 MS4A1 MS4A15 MSLN MSMB MSRB3 MXI1 MXRA7 MYBPH MYCL MYL4 MYO1B MYO7B MYOM3 MYRF NAMPT NAP1L1 NBPF1 NCDN NCKAP1 NCOA4 NDUFC2 NECAB2 NECAP2 NETO1 NFE2L3 NFIA NFIB NFIX NKX3-1 NLRP1 NME2 NOG NOL10 NOSTRIN NPHP1 NPSR1 NR1D1 NR2F2 NR2F6 NR3C1 NR4A2 NRG1 NRP1 NT5DC3 NT5E NTF3 NTM NTN3 NTN4 NXN OBP2A ODAD4 OLFM1 OLIG2 OPN3 OPTN OR10Q1 OR2T33 OR2W3 OR4D6 OR4F5 OR51S1 OR8D1 OSBP2 OSBPL6 OSBPL8 P2RX2 P3H3 P4HA2 PABPC5 PAGE2 PALB2 PALM PAPPA PAPSS2 PARVA PAX8 PAX9 PCDH10 PCDHA4 PCDHB2 PCDHGB6 PCMTD1 PCMTD2 PCOLCE2 PCSK1N PDE1A PDE1C PDE4C PDE5A PDE8B PDLIM4 PDPN PDZK1IP1 PEG10 PFN2 PGAP4 PGM2L1 PGM5 PHC1 PHKG1 PHLDA2 PHLDB1 PHLDB2 PHOSPHO1 PI3 PID1 PINK1 PIP4K2A PITHD1 PKLR PKP2 PLAAT1 PLAT PLAU PLEK2 PLEKHA1 PLEKHH2 PLK2 PLLP PLOD2 PLPP2 PLPP4 PLVAP PMEPA1 PMP22 PNMA2 PNRC1 POC1B POLL POPDC3 PPFIBP1 PPIC PPID PPM1A PPM1E PPM1L PPP1CB PPP1R17 PPP1R27 PPP1R3C PPT2 PRELID2 PRIM2 PRKAA1 PRKAR1A PRMT8 PRNP PROS1 PRR14L PRR30 PRRG1 PRRT2 PRSS23 PRSS33 PSD3 PSG8 PTGDR2 PTGR1 PTHLH PTK2 PTPN14 PTPN3 PTPRK PTPRM PTPRR PTPRS PXDN R3HDM4 RAB17 RAB2B RAB3B RAB3IL1 RAC1 RAET1G RAI14 RALGPS1 RAP1GAP RAP2B RAPH1 RARB RBFOX2 RBM24 RBM38 RBM41 RBMS3 RBPMS RCAN1 REEP1 REEP5 REV1 RFFL RFX2 RGS20 RGS3 RGS4 RHCE RHD RHOD RHOJ RIOK3 RIPPLY2 RNASEH2C RND3 RNF10 RNF14 RNF152 ROPN1B ROR1 RPGRIP1 RPL21 RPL3L RPS23 RPS6KA5 RRM2B RTF1 RTL3 RTN3 RUBCNL RUNDC3A RYK S100A13 S100A3 S1PR2 SACK1F SARDH SAXO5 SCARA3 SCG2 SCGN SCRT1 SDCBP SELENBP1 SEMA3C SEMA5A SENP7 SERP2 SERPINB5 SERPINB7 SERTAD4 SESN3 SEZ6L2 SFN SFRP1 SFTPD SGCE SGK1 SH3BP4 SH3D19 SH3GL2 SHISA2 SHOC1 SHROOM2 SHROOM3 SIX4 SLC16A13 SLC25A37 SLC25A39 SLC26A11 SLC2A10 SLC2A11 SLC2A7 SLC30A2 SLC30A3 SLC34A3 SLC35G2 SLC39A10 SLC43A3 SLC46A1 SLC4A1 SLC6A8 SLC9A4 SLIT3 SLPI SMAD5 SMAGP SMARCA1 SNAI2 SNCA SNX7 SORBS2 SOST SOX12 SOX7 SOX9 SPACA4 SPAM1 SPC25 SPICE1 SPIRE1 SPIRE2 SPMIP2 SPNS3 SPOPL SPP1 SPR SPRED1 SPRR2B SPRY4 SPRYD3 SPTB SPTBN4 SPTLC3 SPZ1 SRPK2 SRPX SRPX2 SRRD SS18 STAC STARD13 STC1 STC2 STK17A STK33 STPG3 STRADB STXBP1 STXBP3 SULF2 SV2C SYDE1 SYP SYPL1 SYT17 TACC2 TBC1D4 TBCEL TCEAL9 TCP11L2 TEK TENM3 TENT5B TESC TFAP2A TFAP2C TFPI TGFA TGFB2 TGIF1 TGM2 TGM3 TGM6 THAP10 THBS1 THBS2 THRA THY1 TIAM2 TLCD4 TLCD5 TM4SF1 TMEM102 TMEM145 TMEM151A TMEM231 TMEM67 TMEM74B TMEM89 TMOD1 TMPRSS9 TNFRSF10B TNFRSF12A TNS1 TOM1L1 TP53BP2 TPD52L3 TPGS2 TPM1 TPM2 TPPP3 TRDN TRIM10 TRIM2 TRIM23 TRIM3 TRIM58 TRIM7 TRIM9 TRMT2A TRNP1 TRPA1 TSKU TSPAN1 TSPAN5 TSPAN6 TTC7B TTC8 TTYH1 TUBB2A TUSC1 TUSC3 TWSG1 TXNDC12 TYRO3 TYW1 UACA UBB UBL7 UBXN6 UCMA UPP1 VAPA VASN VCF1 VCPKMT VEGFA VEGFC VENTX VGLL2 VGLL3 VLDLR VMO1 VSIG2 VSIG8 VSX2 VWCE WASF3 WDR26 WDR27 WDR3 WLS WNT5A WWC1 XK YAP1 YBX1 YBX3 ZBED5 ZCCHC14 ZFHX4 ZNF10 ZNF140 ZNF217 ZNF300 ZNF331 ZNF334 ZNF365 ZNF439 ZNF473 ZNF559 ZNF662 ZNF83 ZNRF4
Column: Table_1.xlsx-S3-DEGs-Unnamed_16

Paper: PMC10912564 (part 2 of 10)
